Paper: PMC11949053
Gene lists read by software from the paper's tables and supplementary files (Rummagene). Names were converted to human gene symbols, whatever the organism studied; row order is not kept.

Column: jciinsight-10-184141-s252.pdf-3-Unnamed_0
Genes (13): C3 ACO1 IL33 IL13 IL6 CFD CXCL12 ENO1 CCL2 SLC2A1 GPI HK2 CFB
